Paper: PMC7603373
Source: Rummagene, which extracts columns of genes from supplementary tables. Genes are given as human symbols even where the study used another organism, and not in the table's order.

Column: cancers-12-03040.nxml--BPA
Caption: CD98 expression between GSLCs and differentiated cells as a potential marker for BPA uptake (**Table 2**)  Percentages of CD98+/stem marker+ cells among glioma stem-like cells (Stem) and differentiated cells (DC) from no. 1 and no. 2Stem+Oct3/4CD15CD171IL6RaSOX2NestinCD144Musashi-1CD133PDGFRaNotch2NanogSTAT3CXCR4c-MycCD49f
Genes (12): CD44, CDH5, CXCR4, FUT4, GFAP, ITGA6, L1CAM, MYC, POU5F1, PROM1, SOX2, STAT3

Column: cancers-12-03040.nxml--CD98
Genes (10): CDH5, CXCR4, FUT4, ITGA6, L1CAM, MYC, POU5F1, PROM1, SOX2, STAT3
